Paper: PMC13641034
Source: Rummagene, which extracts columns of genes from supplementary tables. Genes are given as human symbols even where the study used another organism, and not in the table's order.

Column: v1.xml-Table_1-Gene
Genes (12): CAT CLDN1 IFNG IL10 IL1B IL6 LITAF MUC2 MYD88 OCLN SOD1 TLR3
